Paper: PMC3037515
Gene lists read by software from the paper's tables and supplementary files (Rummagene). Names were converted to human gene symbols, whatever the organism studied; row order is not kept.

Column: v1.xml-Table_1-Gene
Genes (8): MSH6, FAS, OGT, BLM, BAX, SLC23A1, AIM2, FASTKD2
